Paper: PMC9890868
Gene lists read by software from the paper's tables and supplementary files (Rummagene). Names were converted to human gene symbols, whatever the organism studied; row order is not kept.

Column: 41065_2023_263_MOESM1_ESM.xlsx-S2_Table-symbol
Caption: Seven GEO datasets were selected for analysis (GSE989**1**)  Additional file 1: Supplementary Table 1. Eight GSE datasets for ovarian cancer cohorts. Table 2. 232 autophagy related genes. Table 3. 20 autophagy related genes with prognostic value. Table 4. 28 types of immune cells
Genes (221): AMBRA1, APOL1, ARNT, ARSA, ARSB, ATF4, ATF6, ATG10, ATG101, ATG12, ATG13, ATG14, ATG16L1, ATG16L2, ATG2A, ATG2B, ATG3, ATG4A, ATG4B, ATG4C, ATG4D, ATG5, ATG7, ATG9A, ATG9B, ATIC, BAG1, BAG3, BAK1, BAX, BCL2, BCL2L1, BECN1, BID, BIRC5, BIRC6, BNIP1, BNIP3, BNIP3L, CALCOCO2, CAMKK2, CANX, CAPN1, CAPN10, CAPN2, CAPNS1, CASP1, CASP3, CASP4, CASP8, CCL2, CCR2, CD46, CDKN1A, CDKN1B, CDKN2A, CFLAR, CHMP2B, CHMP4B, CLN3, CTSB, CTSD, CTSL, CX3CL1, CXCR4, DAPK1, DAPK2, DDIT3, DIRAS3, DLC1, DNAJB1, DNAJB9, DRAM1, EDEM1, EEF2, EEF2K, EGFR, EIF2AK2, EIF2AK3, EIF2S1, EIF4EBP1, EIF4G1, ERBB2, ERN1, ERO1A, FADD, FAS, FKBP1A, FKBP1B, FOS, FOXO1, FOXO3, GAA, GABARAP, GABARAPL1, GABARAPL2, GAPDH, GNAI3, GOPC, GRID1, GRID2, HDAC1, HDAC6, HGS, HIF1A, HSP90AB1, HSPA5, HSPA8, HSPB8, IFNG, IKBKB, IKBKE, IL24, IRGM, ITGA3, ITGA6, ITGB1, ITGB4, ITPR1, KIF5B, KLHL24, LAMP1, LAMP2, MAP1LC3A, MAP1LC3B, MAP1LC3C, MAP2K7, MAPK1, MAPK3, MAPK8, MAPK8IP1, MAPK9, MBTPS2, MLST8, MTMR14, MTOR, MYC, NAF1, NAMPT, NBR1, NCKAP1, NFE2L2, NFKB1, NKX2-3, NLRC4, NPC1, NRG1, NRG2, NRG3, P4HB, PARP1, PEA15, PELP1, PEX14, PEX3, PIK3C3, PIK3R4, PINK1, PPP1R15A, PRKAB1, PRKAR1A, PRKCD, PRKCQ, PRKN, PTEN, PTK6, RAB11A, RAB1A, RAB24, RAB33B, RAB5A, RAB7A, RAC1, RACK1, RAF1, RB1, RB1CC1, RELA, RGS19, RHEB, RPS6KB1, RPTOR, RUBCN, SAR1A, SERPINA1, SESN2, SH3GLB1, SIRT1, SIRT2, SPHK1, SPNS1, SQSTM1, ST13, STK11, SUPT20H, TBK1, TM9SF1, TMEM74, TNFSF10, TP53, TP53INP2, TP63, TP73, TSC1, TSC2, TUSC1, ULK1, ULK2, ULK3, USP10, UVRAG, VAMP3, VAMP7, VEGFA, VMP1, WDFY3, WDR45, WDR45B, WIPI1, WIPI2, ZFYVE1

Column: 41065_2023_263_MOESM1_ESM.xlsx-S3_Table-Unnamed_0
Genes (20): BAG1, CALCOCO2, CAPN1, CDKN1B, FADD, FOS, FOXO3, GAA, GABARAP, ITGB1, NAMPT, NRG2, RAB7A, RB1, RUBCN, SAR1A, SERPINA1, SIRT1, TP73, WDR45

Column: 41065_2023_263_MOESM1_ESM.xlsx-S4_Table-Symbol
Genes (507): ABCB4, ABCC4, ABCG2, ABHD2, ABT1, ACACB, ACTG2, ADARB1, ADCY1, ADCYAP1, ADGRE1, ADH1B, AGR2, AHI1, AKT3, ALDH1B1, ALPL, ANK1, ANOS1, ANP32B, APBA2, APBB2, APOD, APOE, APOL3, AQP3, ARHGAP8, ASF1A, ASPSCR1, ATF2, ATG7, ATM, ATP9A, B3GAT1, BACH2, BAMBI, BATF, BCAT1, BCL11A, BCL11B, BCL2, BIRC5, BLK, BLNK, BLVRB, BMP4, BMP7, BORA, BST1, BST2, BTG3, C1R, CALB2, CALD1, CAMLG, CASP8, CAT, CAV1, CCL1, CCL13, CCL17, CCL22, CCL4, CCL7, CCND1, CCR2, CCR3, CCR9, CD101, CD160, CD163, CD19, CD1A, CD1B, CD1C, CD1E, CD2, CD209, CD28, CD38, CD3D, CD3E, CD3G, CD6, CD70, CD72, CD84, CD8A, CD93, CD96, CDC14A, CDC25C, CDC5L, CDC7, CDH17, CDH5, CDK16, CDK5R1, CDKN2AIP, CEACAM3, CEACAM5, CEACAM8, CENPF, CEP68, CH25H, CHGB, CHI3L1, CHI3L2, CHIT1, CLC, CLEC10A, CLEC5A, CMA1, COCH, COL3A1, COL8A2, COLEC12, CPA3, CR2, CREBZF, CRISPLD2, CSF1R, CSF2, CSF3R, CTLA4, CTNS, CTSG, CTSK, CTSW, CXCL13, CXCL5, CXCR2, CXCR5, CXCR6, CYBB, CYLD, CYP4F3, CYSLTR2, DCN, DCSTAMP, DDX17, DDX50, DEFA5, DGKI, DHFR, DHRS2, DNAJB1, DNASE2B, DOCK9, DOK5, DPP4, DTNB, DUSP2, DUSP4, DUSP5, DYSF, EBI3, EEF1A2, EGFL6, ELANE, ELAPOR1, EMP1, EVI5, EWSR1, EZR, F12, F13A1, FABP4, FAM111A, FBLN1, FCAR, FCGR3B, FCRL2, FDX1, FEZ1, FGF18, FGF3, FKBP4, FLI1, FLT3LG, FN1, FOXJ1, FOXP3, FPR1, FPR2, FRYL, FUT5, FXYD3, FYB1, FZD2, FZR1, G0S2, GADD45A, GALC, GATA2, GATA3, GDPD5, GLDC, GM2A, GNA11, GNG12, GNG7, GNLY, GOLGA8A, GPC4, GSTA4, GSTT1, GTF3C1, GUCA1A, GZMA, GZMB, GZMH, GZMM, H1-2, H4C12, HAUS3, HBEGF, HDC, HELLS, HEPH, HES1, HEY1, HLA-DOB, HNRNPH1, HPGD, HPSE, HRH4, HS3ST2, HSD11B1, ICA1, ICOS, IDO1, IFNG, IFT38, IGFBP5, IGFBP7, IGL, IL12RB2, IL17A, IL17RA, IL21R, IL22, IL26, IL3RA, IL5RA, INHBB, ITGB4, ITM2A, JAG2, KAT6A, KBTBD11, KCNH2, KCNJ15, KCNK5, KIR2DL3, KIR2DS1, KIR2DS2, KIR2DS5, KIR3DL1, KIR3DL3, KIR3DS1, KIT, KLF12, KLF9, KLK6, KLRB1, KLRD1, KLRF1, KMT2A, KRT13, KRT20, KRT5, LAIR2, LAMA4, LAMP3, LCK, LDB3, LDLRAD4, LEPROTL1, LGALS4, LILRB2, LIMA1, LIME1, LMAN2L, LRBA, LRFN4, LRP8, LRRN3, LTA, LTK, MADD, MAF, MAGEH1, MAOB, MAP3K1, MAPRE3, MARCO, MB, MCM3AP, ME1, MEF2C, MEFV, MFAP2, MGAM, MGP, MICAL2, MICAL3, MLPH, MME, MMP12, MPO, MPPED1, MRC2, MRTFB, MS4A1, MS4A2, MS4A4A, MS4A6A, MSR1, MUC3B, MYH11, MYLK, MYO15B, MYO6, MYO7A, NAP1L4, NCALD, NCR1, NEFL, NEIL3, NFATC3, NFATC4, NFIB, NKG7, NPR1, NR0B1, NTSR1, NUDT9, NUP107, OAS3, OSBPL10, PASK, PCM1, PCNX1, PCOLCE2, PDCD1, PDLIM4, PDPN, PF4, PHC3, PHEX, PHF10, PLA2G6, PLPP3, PMCH, PMEPA1, PNOC, POLR2J2, POMT1, PPARG, PPFIBP2, PPM1H, PPP1R2, PPP2R5C, PREP, PRF1, PRG2, PRKCQ, PRR5, PRX, PSMD4, PTGDR2, PTGDS, PTGIS, PTGS1, PTPN13, PVALB, QRSL1, RAI14, RAP1GAP, RBM3, RBP1, RCOR3, REPS1, RGS5, RHOD, RNASE2, RORA, RORC, RPA1, RPP25, RPP38, RRAD, RRP12, RUNX3, S100A12, S100A2, S100A3, S1PR5, SCARB2, SCG2, SCG5, SCN3A, SEC24C, SF1, SGCB, SGMS1, SH2D1A, SH3TC1, SIAH1, SIGIRR, SIGLEC5, SIGLEC6, SIRPG, SKAP1, SLC15A2, SLC16A7, SLC18A2, SLC1A5, SLC22A4, SLC24A3, SLC25A12, SLC25A37, SLC27A5, SLC30A5, SLC39A14, SLC6A8, SLC7A10, SLC7A6, SLC7A8, SMAD1, SMAD2, SMPD3, SNRPD1, SPARCL1, SPIB, SRSF10, SRSF7, ST8SIA1, STK39, STRA6, STX16, SULT1C2, SYNGR3, SYNJ1, SYT17, TACSTD2, TAGLN, TAL1, TBC1D5, TBCC, TBCD, TBXA2R, TCL1A, TCTN2, TEAD4, TECPR2, TGIF1, THADA, THBS1, THBS4, THUMPD1, TIMM8A, TINAGL1, TIPARP, TKTL1, TLE5, TMC6, TMEM259, TNFRSF10C, TNFRSF17, TOX, TPM1, TPSAB1, TPSB2, TRA, TRAF3IP3, TRAPPC9, TRAT1, TRD, TRIM29, TRMO, TSC22D3, TSHR, TSPAN8, TXK, UBE2L3, USP9Y, VAMP2, VASH1, VEGFC, VSNL1, VWA5A, WASL, WDHD1, XCL1, ZBTB16, ZBTB32, ZEB1, ZFP36L2, ZNF205, ZNF22, ZNF528, ZNF609, ZNF747, ZNF764, ZNF91

Column: 41065_2023_263_MOESM1_ESM.xlsx-S4_Table-Gene_Symbol
Genes (514): ABCB4, ABCC4, ABCG2, ABHD2, ABT1, ACACB, ACTG2, ADARB1, ADCY1, ADCYAP1, ADGRE1, ADH1B, AGR2, AHI1, AKT3, ALDH1B1, ALPL, ANK1, ANOS1, ANP32B, APBA2, APBB2, APOD, APOE, APOL3, AQP3, ASF1A, ASPSCR1, ATF2, ATG7, ATM, ATP9A, B3GAT1, BACH2, BAMBI, BATF, BCAT1, BCL11A, BCL11B, BCL2, BIRC5, BLK, BLNK, BLVRB, BMP4, BMP7, BORA, BST1, BST2, BTG3, C1R, CALB2, CALD1, CAMLG, CASP8, CAT, CAV1, CCL1, CCL13, CCL17, CCL22, CCL4, CCL7, CCND1, CCR2, CCR3, CCR9, CD101, CD160, CD163, CD19, CD1A, CD1B, CD1C, CD1E, CD2, CD209, CD28, CD38, CD3D, CD3E, CD3G, CD6, CD70, CD72, CD84, CD8A, CD93, CD96, CDC14A, CDC25C, CDC5L, CDC7, CDH17, CDH5, CDK16, CDK5R1, CDKN2AIP, CEACAM3, CEACAM5, CEACAM8, CENPF, CEP68, CH25H, CHGB, CHI3L1, CHI3L2, CHIT1, CLC, CLEC10A, CLEC5A, CMA1, COCH, COL3A1, COL8A2, COLEC12, CPA3, CPPED1, CR2, CREBZF, CRISPLD2, CSF1R, CSF2, CSF3R, CTLA4, CTNS, CTSG, CTSK, CTSW, CXCL13, CXCL5, CXCR1, CXCR2, CXCR5, CXCR6, CYBB, CYLD, CYP4F3, CYSLTR2, DCN, DCSTAMP, DDX17, DDX50, DEFA5, DGKI, DHFR, DHRS2, DNAJB1, DNASE2B, DOCK9, DOK5, DPP4, DUSP2, DUSP4, DUSP5, DYSF, EBI3, EEF1A2, EGFL6, ELANE, ELAPOR1, EMP1, EVI5, EZR, F12, F13A1, FABP4, FAM111A, FBLN1, FCAR, FCGR3B, FCRL2, FDX1, FEZ1, FGF18, FGF3, FKBP4, FLI1, FLT3LG, FN1, FOXJ1, FOXP3, FPR1, FPR2, FRYL, FUT5, FXYD3, FYB1, FZD2, FZR1, G0S2, GADD45A, GALC, GATA2, GATA3, GDPD5, GLB1L2, GLDC, GM2A, GNA11, GNAS, GNG12, GNG7, GNLY, GOLGA8A, GPC4, GSTA4, GSTT1, GTF3C1, GUCA1A, GZMA, GZMB, GZMH, GZMM, H1-2, H4C11, HAUS3, HBEGF, HDC, HELLS, HEPH, HES1, HEY1, HLA-DOB, HNRNPH1, HPGD, HPGDS, HPSE, HRH4, HS3ST2, HSD11B1, ICA1, ICOS, IDO1, IFNG, IFT38, IGFBP5, IGFBP7, IL12RB2, IL17A, IL17RA, IL21R, IL22, IL26, IL3RA, IL5RA, INHBB, ITGB4, ITM2A, JAG2, KANK2, KAT6A, KBTBD11, KCNH2, KCNJ15, KCNK5, KIR2DL3, KIR2DS2, KIR2DS4, KIR2DS5, KIR3DL1, KIR3DL3, KIR3DS1, KIT, KLF12, KLF9, KLK6, KLRB1, KLRD1, KLRF1, KMT2A, KRT13, KRT20, KRT5, LAIR2, LAMA4, LAMP3, LCK, LDB3, LDLRAD4, LEPROTL1, LGALS4, LILRB2, LIMA1, LIME1, LMAN2L, LPCAT4, LRBA, LRFN4, LRP8, LRRN3, LTA, LTK, MADD, MAF, MAGEH1, MAOB, MAP3K1, MAPRE3, MARCO, MB, MCM3AP, ME1, MEF2C, MEFV, MFAP2, MGAM, MGP, MICAL2, MICAL3, MLPH, MME, MMP12, MPO, MPPED1, MRC2, MRTFB, MS4A1, MS4A2, MS4A4A, MS4A6A, MSR1, MUC3B, MYH11, MYLK, MYO15B, MYO6, MYO7A, NAP1L4, NCALD, NCOR2, NCR1, NEFL, NEIL3, NES, NFATC3, NFATC4, NFIB, NKG7, NMT2, NPR1, NR0B1, NTSR1, NUDT9, NUP107, OAS3, OSBPL10, PASK, PCM1, PCNX1, PCOLCE2, PDCD1, PDLIM4, PDPN, PDXK, PF4, PHC3, PHEX, PHF10, PLA2G6, PLPP3, PMCH, PMEPA1, PNOC, POMT1, PPARG, PPFIBP2, PPM1H, PPP1R2, PPP2R5C, PREP, PRF1, PRG2, PRKCQ, PRR5, PRX, PSMD4, PTGDR2, PTGDS, PTGIS, PTGS1, PTPN13, PVALB, QRSL1, RAI14, RAP1GAP, RBM3, RBP1, RCOR3, REPS1, RGS5, RHOD, RNASE2, RORA, RORC, RPA1, RPP25, RRAD, RRP12, RUNX3, S100A12, S100A2, S100A3, S1PR5, SCARB2, SCG2, SCG5, SCN3A, SEC24C, SF1, SGCB, SGMS1, SH2D1A, SH3TC1, SIAH1, SIGIRR, SIGLEC5, SIGLEC6, SIK1, SIRPG, SKAP1, SLC15A2, SLC16A7, SLC18A2, SLC1A5, SLC22A4, SLC24A3, SLC25A12, SLC25A37, SLC27A5, SLC30A5, SLC39A14, SLC6A8, SLC7A10, SLC7A6, SLC7A8, SMAD1, SMAD2, SMPD3, SNRPD1, SPARCL1, SPDYE2, SPIB, SRSF10, SRSF7, ST8SIA1, STK39, STRA6, STX16, SULT1C2, SYNGR3, SYNJ1, SYT17, TACSTD2, TAGLN, TAL1, TBC1D5, TBCC, TBCD, TBXA2R, TCL1A, TCTN2, TEAD4, TECPR2, TGIF1, THADA, THBS1, THBS4, THUMPD1, TIMM8A, TINAGL1, TIPARP, TKTL1, TLE5, TMC6, TMEM259, TNFRSF10C, TNFRSF17, TOX, TPM1, TPSAB1, TPSB2, TRAF3IP3, TRAPPC9, TRAT1, TRIM29, TRMO, TRPV6, TSC22D3, TSHR, TSPAN8, TTC38, TXK, UBE2L3, USP9Y, VAMP2, VASH1, VEGFC, VSNL1, VWA5A, WASL, WDHD1, XCL1, YME1L1, ZBTB16, ZBTB32, ZFP36L2, ZNF205, ZNF22, ZNF528, ZNF609, ZNF747, ZNF764, ZNF91
